Paper: PMC7896349
Source: Rummagene, which extracts columns of genes from supplementary tables. Genes are given as human symbols even where the study used another organism, and not in the table's order.

Column: pnas.2019789118.sd02.xlsx-1_Gene_list-Symbol
Genes (108): CARNMT1 VRK3 IFIH1 PBK RMDN3 UBALD1 GMEB2 EVA1B CD14 PTOV1 RRAS TEK ARHGAP9 CSF3R FXR1 GCHFR LEPROT TXNL1 KLHDC3 PKNOX2 CD37 ACO2 SIL1 CLUH SS18 TEAD2 NUTF2 EDC4 CCDC25 MAP7D1 ARFGAP1 PHF5A PARK7 DUSP11 CNPY3 MORF4L1 ASAH1 SRP14 AP2A1 NDUFA6 PMM1 TPD52L2 EIF2AK4 PFDN1 BTG1 MARS1 MGRN1 SLC12A4 RFTN2 PSMA4 DPP4 CYB5R3 ESAM PAFAH1B1 RCC1 SF3B1 STK40 IFT74 NACA SEPTIN10 CENPT SREBF2 PRMT1 XRCC6 UCKL1 MAPK11 PRIM1 HSPD1 CYSTM1 BZW1 PIM3 SNRNP70 PHACTR4 CD46 CD55 CNOT7 ARHGAP1 LRP1 TBC1D17 H2BC12 PPDPF CLK1 ADPRS STMN3 PLXNB2 ZBED4 PAK6 ADAM10 PTGES3 SCARA3 TAC3 CNOT1 ATP5F1B CDH15 IRF3 SKIC8 SMDT1 NAGA OSTF1 CREB3L2 CHST14 CCT7 HSPE1 FCGRT ZNF682 ERRFI1 SFXN5 SRF

Column: pnas.2019789118.sd02.xlsx-4_upstream-Upstream_Regulator
Genes (129): HGS GIMAP1-GIMAP5 HNF4A TNFSF8 WDFY2 PIK3CA CERS4 SYVN1 IFNG RHOG GPER1 IFNL4 FES DDX3X PML DGKE RIGI HSF1 GRK3 ELP1 GABPA CD3E A2M CD40LG DOHH CLPP STAT4 JAGN1 SP100 B3GNT2 ATG5 ETV2 VBP1 RABL6 TGFB1 IRF8 NKX2-1 ESR1 FZD5 DHX58 CPE ABCA7 FXR2 CEBPE PRL ESRRG EFNB1 PCBP2 C5AR1 CXCL12 RACGAP1 LRP1 C3AR1 ABL2 IRF9 ZXDC TPM3 RPS6KB1 TP73 PIP5K1C GSTP1 CD247 SMARCB1 HIVEP3 SERPINB2 TNFRSF10A G0S2 DEK NRG2 PLA2R1 OGA BCAR3 FUBP1 MYOD1 FUS STAT1 TBX1 SOX11 ZAP70 KITLG CDH3 CSF3R TRPC4AP SERPINB3 CYP3A4 TBX2 RNF112 PSMD4 APBB2 NEU1 KLK6 ELK3 LLGL1 IL15 IFNB1 MAPT ALG2 ATG7 PFDN5 CHD8 PUF60 PFDN6 KDM5A INSR ELF2 LDHB FHOD1 RASGRF1 KLF3 SEMA4D ZNF143 MYCL NRG1 LONP1 PAFAH1B2 PAFAH1B3 SAP30 DIAPH3 PSEN1 PFDN2 IL4 LY86 ANPEP GADD45GIP1 CXCR4 FDFT1 TRAP1 APP CERS3

Column: pnas.2019789118.sd01.xlsx-1_Gene_list-Symbol
Genes (66): PBK DMTF1 ARHGAP1 NAGA ATPAF2 RORA ESAM ACO2 SF3B1 ARPC3 CLUH XRCC6 NDRG4 RPS19BP1 RFTN2 SEPTIN10 SBNO1 PAFAH1B1 SERPINE2 HSPE1 ERRFI1 THEM6 SREBF1 TCTN1 CREB3L2 ENO1 PSMA4 THOC7 VPS26B SNX3 SIL1 TXNL1 SKIC8 NDUFA6 SMDT1 IFIH1 CCDC25 INPP5D DPP4 CNOT1 ALKBH5 HSPD1 MORF4L1 PARK7 CNOT7 PCCB LARGE2 CYB5R3 SREBF2 HSPA8 ATP2A2 CLK1 ARL6IP4 PKNOX2 H2BC12 FXR1 EFHD1 ATF4 ZNF682 NCK1 FLII PAPPA2 PMM1 PHF5A SCARA3 BZW1

Column: pnas.2019789118.sd01.xlsx-4_upstream-Upstream_Regulator
Genes (213): ABCA1 PIK3CA INS COP1 CACNA1C TNFSF8 PRNP RET ELOVL2 CALR TRAP1 RICTOR STAT4 PPP1R15B CREBZF APP A2M NRG1 CEBPB NEU1 IFNA8 ACACA ANGPTL4 RGS2 NFE2L2 NRG4 DHX58 G6PC3 PSME3 CIDEC HNF4A THRA AK1 CYP3A4 CYP27A1 WDFY2 DGAT2 HSD17B13 IMPACT DNAJB1 KLB MYCL OGA NPC1 LRRC8C UBA1 FNDC5 CIP2A ATP2A1 HSD11B2 SLC39A14 RBP3 IFNA5 ESRRG IL15 CASP1 SCARB1 GADD45GIP1 GABBR1 IRF9 MFN2 GJA8 PAFAH1B3 ZFPM2 BHMT TP73 PDCD5 PPP2R2A IRS2 MAP2K1 IFNW1 MBTPS1 PDE5A ALG2 PRKCI EDN1 C5AR2 ACO1 IFNA6 FH SGPP2 EIF2A HIVEP3 NPC1L1 MAPKAP1 NR4A1 INSIG1 MEF2A PAFAH1B2 FLI1 CLPP PPRC1 HSF1 IFNA7 GCG FXR2 HRAS GALNT6 CYP7A1 SIRT6 KDM5A DDIT3 EIF2B1 MTOR FBXW7 SRSF2 IGF2BP2 TRPC4AP PIP5K1C IFITM1 STAT3 HSD11B1 PLIN5 IRF4 SREBF2 PML ACACB CNOT6L DBI LONP1 FGF2 CREBBP IFNL4 PPP1R3G EGF TBX2 SP100 METTL3 OSBP CHGA ECD GYS2 IFNA17 GH1 MAPT THRB NCOA6 INSIG2 PUF60 NR1H2 G0S2 DNAJA2 DNAJC3 TGFB1 MLXIPL BCS1L MYBPC3 ERN1 AGRP PTH RGCC PSEN1 TNF LEPR ALKBH5 NKX2-1 FUS IFNA10 NEDD4 MAP4K4 GDF11 CREB3 HSPA5 CD28 GSK3B CMYA5 INSR PEX5L FOXO1 OBP2B ANPEP TP53 MYZAP IFNG NCK2 UCHL3 BTC CNR1 MYC IFNA14 TTN BAP1 CALCA OSBPL8 NPFF OGT DOHH RELA GIMAP1-GIMAP5 GPAT3 TNK1 FDFT1 IREB2 RPL22 MFSD2A KRAS NCK1 SLC7A5 PPP2R5B RPTOR XBP1 IFNA16 SOAT1 IFNA21 PRL ATG7 CHCHD5 NFKBIA SP110 HELLS SCAP PNPLA2 MYOCD

Column: pnas.2019789118.sd01.xlsx-6_regulators-Master_Regulator
Genes (225): LAMTOR5 BTG1 ACACB G0S2 NKX2-5 STAT4 OSBPL8 IGF2BP2 IRF4 RPS6KA2 DOHH EIF2B1 FLI1 EYA3 GH1 CREBZF MED12 ATP2A1 LAMA2 RASGRP3 CYP27A1 STK24 PAFAH1B3 IFNA21 HEY1 SRSF2 HSD11B1 DGKD TRAP1 SLC36A4 ALG2 PLEKHG2 ST3GAL5 SCARB1 UBE2D3 CHEK2 CCND3 POU1F1 PPP1R3G LONP1 RASGRP4 ELOVL2 DLAT MICAL1 FXR2 PPP2R2A LRRC8C ELOC SKP1 RABL6 B4GALT6 KLRG1 ANAPC2 GPX1 MYOCD SLC12A4 FFAR3 SIK2 NCK1 TRIM39 SLC36A1 CCNE1 IFNA14 PFDN5 SYNM SYNGAP1 FBXW7 CEBPG ANAPC11 IGFBP3 CHEK1 IFNA7 SYVN1 PLIN5 RGS20 ELOB ESRRG HDAC6 TFDP1 SIRT6 IFNA10 SMAD7 ZMIZ1 SMARCD1 PDLIM2 ALOX5AP IFNW1 XBP1 DGKZ FH OBP2B DDC MKNK2 CENPA IMPACT RUNX2 GATM HIVEP3 A2M MAP4K4 ABCA1 IFNA16 KDM5A CUL4B CASP1 CACNA1C PIK3C2A PHB1 INSR CD28 KDM2B PAFAH1B2 FEZF1 CYP3A4 NAB1 OPRM1 HSD17B13 COL4A3 SNX1 TIMP2 HERC2 NEU3 CALR KAT5 OSBP TRAF3 IFNB1 PDCD5 IFNA17 PRKCI FOSL2 FUS ATXN1 MYC GYS2 TBX2 PPRC1 UBA2 ACO1 PSME3 EIF2A TRRAP HDC MBTPS1 RPTOR GFPT1 GADD45GIP1 IFNE RET IRS2 DNAJA2 ATG7 GATA3 SP110 ANPEP RARG SLC7A5 CNR1 GIMAP1-GIMAP5 PINK1 MTOR MYCL ABCA7 ZNF521 WDFY2 INSIG2 CDK6 GDF11 MEF2A NRG1 TRPC4AP C1QBP PARVB SAT1 USP6 C5AR2 PIP5K1C MFSD2A CDC25A ILKAP PTP4A1 PRKACB NEU1 NCK2 USP36 ECD GGPS1 ADORA1 NR4A1 CDKN1B BDKRB2 TP73 CDKN2A LMNB1 OGT SESN1 CYP7A1 CLPP INPPL1 CIP2A OGA HSPA5 TLE1 PUF60 ERN1 KLHL20 GRK1 SOST PTGFR NPC1 USP37 IFNK IL7 DNAJB1 DNAJC3 RGL2 SGPP2 UBE2C MDM2 CIDEC FDFT1 EYA2 ANGPTL4 ERRFI1 PPP2R5B
